Paper: PMC4182786
Source: Rummagene, which extracts columns of genes from supplementary tables. Genes are given as human symbols even where the study used another organism, and not in the table's order.

Column: 12885_2014_4884_MOESM4_ESM.xls-4_A-Gene_symbol
Caption: the TFs compared to the targets. Specifically, the 91 TFs with increased activity revealed 2,22**4**  Additional file 4: Genes with altered activity and mutations in COSMIC database. (XLS 42 KB)
Genes (11): ASXL1, COL1A1, CYLD, GLI2, NCOA6, NOTCH3, PRKCB, SMARCA4, USP7, ZEB2, ZNF521

Column: 12885_2014_4884_MOESM4_ESM.xls-4_B-Gene_symbol
Caption: the TFs compared to the targets. Specifically, the 91 TFs with increased activity revealed 2,22**4**  Additional file 4: Genes with altered activity and mutations in COSMIC database. (XLS 42 KB)
Genes (32): A2M, ARFGEF1, ARFGEF2, CDH11, CFH, COL3A1, COL5A1, COL5A2, COL6A3, DAAM2, DOCK2, DOCK8, ELMO1, FBN1, FLRT2, FNDC1, GIMAP8, ITGA4, LAMA2, MCC, MMP2, MYLK, NID2, PDGFRA, POSTN, PTPRC, SMC1A, SULF1, TIE1, TLR8, TNFAIP6, VCAN

Column: 12885_2014_4884_MOESM4_ESM.xls-4_C-Gene_symbol
Caption: the TFs compared to the targets. Specifically, the 91 TFs with increased activity revealed 2,22**4**  Additional file 4: Genes with altered activity and mutations in COSMIC database. (XLS 42 KB)
Genes (51): AFF3, AHCTF1, ASH1L, ATAD2, ATRX, BAZ1B, BDP1, BLM, BPTF, BRWD1, BTAF1, CENPF, CHD3, CHD4, CHD6, CHD9, CREBBP, DICER1, DNMT1, EZH2, FLNA, FRY, GLI3, KDM3B, KMT2A, MED13, MED13L, MEN1, MYCBP2, NCOR1, NLRC5, NSD1, PARP14, PEG3, PHIP, PPRC1, PRKDC, RB1CC1, ROR2, RUNX1T1, SETD2, TCERG1, TCF20, TFAM, TRPS1, TSHZ2, TSHZ3, YLPM1, ZFHX4, ZFPM2, ZNF292

Column: 12885_2014_4884_MOESM4_ESM.xls-4_D-Gene_symbol
Caption: the TFs compared to the targets. Specifically, the 91 TFs with increased activity revealed 2,22**4**  Additional file 4: Genes with altered activity and mutations in COSMIC database. (XLS 42 KB)
Genes (86): ADAMTS1, ADAMTS5, AKAP11, AKAP12, AMOTL1, ANK2, ARHGAP5, ASPM, BMPR2, BOC, C3, CACNA1H, CCDC88A, CDH2, CEP350, CIT, COL12A1, COL14A1, COL15A1, COL1A2, COL4A1, COL4A2, COL6A1, CPED1, CTNNA1, DACT1, DAPK1, DKK2, DLC1, DOCK5, DSEL, DYNC1H1, EPHA3, ERCC5, FAM171B, FAT4, FBXL7, FN1, GUCY1A1, ITGAL, ITPR1, JCAD, KCNA3, KNTC1, LAMB2, LAMC1, LIFR, LIG1, LRRK2, LTBP2, MAP1A, MAP1B, MKI67, MSH2, MSH6, MYH11, NCAPD3, NUP205, PARP4, PCDH9, PCDHB4, PDS5B, PDZD2, PDZRN4, PIKFYVE, PLCG2, POLQ, PRKD1, PTK2, RBM26, REV3L, SAMD9, SAMD9L, SLIT2, SYNE1, THBS2, TIAM1, TNC, TNS1, TOPBP1, TTC28, TTK, UBR5, USP9X, VPS13C, VWF

Column: 12885_2014_4884_MOESM3_ESM.xls-3_A-Gene_Symbol
Caption: the tumor network. A total of 91 TFs with increased activity (i.e. out-degree) and 2**3**  Additional file 3: Full list of nodes that increase their activity. (XLS 59 KB)
Genes (91): ABT1, AEBP1, ASXL1, ATF3, BASP1, CBFA2T2, CCNK, CD38, CD86, CDK8, COL1A1, CYLD, DDX54, DKK3, DNAJA3, E2F6, EAPP, EED, EFEMP1, ELF1, ETS1, FLI1, FOS, GLI2, GLIS2, GMEB2, GREM1, GTF2F2, HCLS1, HDAC6, HHEX, HOPX, HSF1, IKZF1, IRAK3, IRF1, IRF4, KDM5C, KLF9, LBH, LRPPRC, MAF, MAFB, MED4, MEF2C, MMP14, MNDA, NAA16, NCOA6, NELFCD, NKRF, NOTCH3, NUFIP1, PAXIP1, PHF5A, POLA1, POLR2D, POLR3K, PQBP1, PRKCB, PRRX1, RAD21, RBM14, RLIM, S1PR1, SAP18, SFRP4, SIK1, SMARCA4, SNAI2, STAT2, STAT4, SUPT16H, SUV39H1, TFEC, TGFB1, TGFB3, TGIF2, TGS1, TIAL1, TMX1, TWIST1, TXLNG, UBE2V1, USP7, YWHAQ, ZEB1, ZEB2, ZNF275, ZNF521, ZNF7

Column: 12885_2014_4884_MOESM3_ESM.xls-3_B-Gene_Symbol
Caption: the tumor network. A total of 91 TFs with increased activity (i.e. out-degree) and 2**3**  Additional file 3: Full list of nodes that increase their activity. (XLS 59 KB)
Genes (233): A2M, ABCC9, ABI3, ACP5, ADGRL4, ANOS1, ANTXR1, APBB1IP, APOE, ARFGEF1, ARFGEF2, ARFRP1, ARHGAP15, ARHGAP9, ARHGEF6, ARL4C, ARMC1, ATP8B2, AXL, BUB1, BZW2, C16orf54, C1QA, C1QB, C1S, C3AR1, C5AR1, CALCRL, CCDC22, CCDC80, CCN2, CD163, CD84, CD96, CDC16, CDH11, CFH, CHST11, CLEC2B, CLEC7A, CMTM3, COG6, COL18A1, COL3A1, COL5A1, COL5A2, COL6A2, COL6A3, COL8A1, COL8A2, CPZ, CRIP2, CRISPLD2, CTNNBL1, CTPS2, CTSK, CTSL, CYBB, DAAM2, DCAF13, DDX3X, DHX9, DNA2, DOCK10, DOCK2, DOCK8, DPM1, DPYD, ELMO1, EMD, EMILIN1, ENPP2, ENTPD1, EVA1B, EVI2A, EVI2B, EXOSC4, FAM20C, FAP, FBN1, FCER1G, FCGR3A, FCRL5, FLRT2, FNDC1, FPR3, FRMD6, FYB1, GBP1, GBP4, GFPT2, GIMAP4, GIMAP6, GIMAP7, GIMAP8, GMFG, GNB4, GOPC, GPC6, GPR171, GPR65, HAVCR2, HCST, HLA-DOA, HLA-DPB1, HLA-DRA, HSPG2, HTRA3, IL2RB, INTS9, ISM1, ITGA4, ITGA5, ITGAV, ITGB2, ITM2A, KCNE4, KIF18A, KIF23, KLHL28, LAIR1, LAMA2, LAPTM5, LAX1, LCP2, LILRB4, LMO2, LOXL2, LSP1, LST1, LUC7L2, LUM, LY86, LYPLA1, MARCHF1, MCC, MCM10, METTL2A, MFAP2, MMP2, MOXD1, MPEG1, MRC2, MRPL13, MS4A6A, MS4A7, MSR1, MXRA8, MYLK, MYO1C, NDUFB11, NDUFB9, NEK2, NEMF, NID2, NNMT, NUAK1, NUP58, OLFML2B, P3H1, PABPC1, PCOLCE, PDGFC, PDGFRA, PDGFRB, PIGU, PIK3CD, PLAT, PLEK, PLEKHO2, PLK4, PLXDC1, POLR1D, POSTN, PRELID3B, PROSER1, PTGDS, PTPRC, PXMP4, RAB31, RARRES2, RASGRP1, RASGRP3, RFTN1, RNF114, SAMSN1, SELENOH, SF3B1, SF3B2, SH2D1A, SLA, SLAMF7, SLC25A32, SLFN11, SMC1A, SMS, SPATA2, SPOCK1, ST6GALNAC5, ST8SIA4, STAU1, STIP1, STX11, STX16, SULF1, SUPT20H, SYDE1, TAGLN, THEMIS2, THY1, TIE1, TIMP2, TLR1, TLR8, TM9SF4, TNFAIP6, TNFSF13B, TP53RK, TPP2, TRO, TYMP, UBA1, UBAC2, UTP23, VAMP5, VASN, VCAM1, VCAN, VEGFC, WBP4, YWHAB, ZDHHC9, ZFP36
